Gene lists read by software from the paper's tables and supplementary files (Rummagene). Names were converted to human gene symbols, whatever the organism studied; row order is not kept.

Genes (1061): CXCL12 SLC25A2 RBP1 SIN3A HTR5A SLC5A1 ARAF GSS KDM5D GNA14 PSMB1 UNC5C RUVBL2 CDKN1B TLE2 NUDT16 MICU1 TUBB4A KPNA2 SLC35B2 GBA2 AKR1B15 MAP4K4 SLC22A8 MNAT1 SUMO3 GML PYGL TIMM21 PAPSS2 ALAS1 SLC18A1 LEFTY2 ABHD14B KCNH4 TOP2B E2F3 PIP4P1 SMC3 RFC1 TAB1 YES1 LAMC2 MEF2A SOCS4 NCOA1 NID2 ST3GAL3 PPP2CB GNAO1 DLG3 SLC39A6 PSEN2 PAH HHEX OTC KCNMB1 MCOLN1 ACTA2 ARF5 CYCS F7 P2RX1 MTERF4 KCNK15 UGGT2 SMARCD3 FMO3 YWHAZ STAT5A POMGNT1 CYP21A2 NRG2 MKKS OCRL TSC2 PROZ CENPQ PRKCQ GNG11 ASB4 RAB11A FGF9 TNRC6A ITGB5 CALR SCUBE2 RXFP4 NGEF IL2RB F13A1 PSMA4 LYPLA1 MTMR1 PLCG2 STX10 MAD2L2 CTH PIAS2 SLC25A22 TP63 TNF MAT2B DTX4 IL2RA APOBEC4 AANAT NLRP4 AP2M1 CGA DOLK CPSF1 INPP4A FGF6 CAPN1 LPIN1 SUMF2 TAF1C ATP6AP1 MTO1 SLC7A6 SLC8A3 ESR1 ZNF473 HDAC4 ADRA1D GCH1 SPTLC1 CTNS FADS1 RPA2 ACVR1B TNPO1 SLC39A7 SRD5A1 CLTC CSNK2A1 CFB UROD RNASEL CDC7 TACC3 APH1B ARF6 ITGA5 TMED2 UBB MBD3 NUP133 SLC39A3 PPP2R1B HLA-C LCK GNAS ZMYM2 LMF2 WAC NOTCH3 MAN2B2 KDM5A COL17A1 NCAN CDK4 SNW1 MKNK1 EIF2B3 EXOSC8 ZBP1 TCF7L1 HBS1L EIF2S3 ATP2A3 EFNB1 TFB1M FOXM1 PIAS1 TIPIN DLD YAP1 POLR2C CDK5R1 CDC42 OAS3 GNB1 SLC44A1 HSP90AB1 GLS2 CDC23 SDCCAG8 WASL SLC24A4 ALOX5 UBE2I MT1E PELI3 HCRT PPP3CA SYT1 RBP3 FAR1 NEDD4 HYAL1 PSME1 GSTZ1 VEGFC SLC6A13 ADCY4 EDEM1 RBBP7 PC ADAR ACSBG1 F9 RPA3 KRAS GSTO1 NOTCH4 NFATC3 MYH3 ATP2B4 RPL31 CCDC88C RPS6KB1 RHOA DHRS9 ALDH1A1 EGFR MTREX CARD8 JAG1 TRAF6 PRKAB1 ELP1 FUNDC1 BLNK CASP10 RORC PIAS3 RPLP0 SLC25A16 SC5D HBA2 IYD LRRK2 PSMC5 PLAGL1 ABCC9 STS H3-3B EARS2 CSRP1 TRAM1 FGF20 TNC CBFB MYL6 NFYB PABPC1 AGPAT4 CCND1 TNRC6C SLC12A5 DUOX1 GPX1 ATP5MC2 BDNF RIF1 ALKBH3 GNA15 ACTN1 TJP1 SCMH1 COL4A4 POLR3H PTGER1 P2RY1 TLR4 TREM2 TCF7L2 HMGB2 NOX1 USP4 IKBKB PTPRJ KCNK1 MLH1 SLC22A15 DICER1 DPYSL2 SETD1A CYP4F22 STAM2 CYP46A1 APOC4 ALOX12B EPHA8 IL21 PARP6 FLT4 SOD2 PRDX1 GNB4 ADH6 GNB5 CDH10 FGFR1 GPX4 CSF2 HMG20B KREMEN1 MICU3 LPGAT1 TDRD1 EXOSC7 H2AZ2 ST6GALNAC1 HIF1A GJA3 VEGFA MAP2K7 LRFN3 CASP3 GLP2R RASAL2 SPINT2 PDHX CHST14 PIK3R3 PLCG1 ACOT8 BRCA1 EPOR ORC5 PPP3CC RAD51 MTMR9 PPP1R12A CYBA SLC26A2 OR2B6 CTDP1 ERCC2 IFIH1 TPD52 RFC2 TAF2 RAB18 WNT8B AHR TYSND1 POLD3 B2M ACR NTHL1 ME1 MYC PFKFB4 KREMEN2 TBC1D2 TPR HMGCS2 DYNLL1 CD74 SFTPA2 RUNX1 NDRG1 SPCS3 E2F2 ERCC1 POLE3 ST3GAL4 CDC25C TNFRSF1A NDUFB7 CYP3A4 XRCC5 LOX KIF26A NR1H4 TUBA3D AP4S1 SMAD3 THRSP FGF18 FCN2 FGFRL1 PPP1R3C ACTN2 SLC10A1 STAM CA1 CATSPERD VIM DPH3 FGF1 RFC5 PDPK1 PRLR FASLG EPHA1 B4GALT6 PPP2R5A GSTP1 SFTPC COPZ2 SLC9A4 RPS6KA6 CDH1 CD3G ALG1 CTTN GDPD5 TAS2R9 SLC5A6 AQP5 AMY1B SPTB SLC4A3 FGF21 PIK3R2 PDSS2 MYL9 SRI SLC4A1 PRKAR2A IRS2 ADCY2 DGAT2L6 RHOB PCBP4 IL18R1 FCER1G EPO RAC1 UBA2 BCHE EIF3L IL6 MIOX DNMT3A MYH9 FPGT XK PPIL2 CTSZ PLA2G12A PNLIPRP3 ARNT ACTB CAV1 SLC27A2 CNTN1 ABCC2 TRIB3 BLZF1 PAK4 XAB2 NRCAM CD209 NUB1 AGO4 NME4 PKD1 AMPD1 EP300 CD44 ZFAND6 TPMT NPFFR2 MAP3K8 TAB2 BEX3 SERINC5 TBCC NFATC1 FGF4 SAA1 GABRA1 NT5C CUL1 TESK1 SLIT2 SEH1L BLVRB SMOX IL2RG APOA1 NELFCD SCN4A CX3CL1 AP2S1 MTHFS RAB3A PSMD14 EDEM3 HRH2 RTN4 MAP2K4 MAPK3 UNC93B1 CDK1 KLF5 SAG MIB1 ELAC2 SMAD7 MAT1A TBL1XR1 CAMK2B DHDDS GRB2 CCNT2 CNOT4 SHH SMC1B TNFSF13B AQP8 BCAN CHKB POLE2 CNPY3 SLC6A12 GABBR2 MTHFD2 PYGB HAS3 DLG4 CRK PLPPR3 AGK HPD PXN NSF IDI1 CASP8 NEDD4L LIMS1 PIGZ MYH14 KIF2A KYAT3 PAPOLA ONECUT1 U2AF2 NDC1 CHUK HMGA1 TREH PORCN MOGS VCAN NT5C3A TFDP2 PRKAR1A SDHA LTC4S CHRNB2 PLAU PKP1 CAB39L TRADD HADH MAPK13 BSG NCBP2 SPO11 ECI1 POLR2F FGFR3 VAMP1 RANBP9 CORIN FBXW11 LSM4 VCL CASP9 GLYATL3 XPO1 GSN FH ITCH ARL2BP MAP2K6 TIMP1 IL38 MSRB1 COLEC11 POLR3G ZNF195 SESN1 FOXO3 HSP90AA1 SOS1 LPIN3 GALNTL5 PDK3 PSME4 NECTIN3 PDCD7 DVL3 SLC1A3 CDC34 FCN3 NOS2 RP2 LGR5 PIK3C2A IL6R HDAC1 GIPR RBX1 GYG1 RAB27A TNFRSF10B DEFB126 GCKR SMAD4 CBLIF KIF22 ADCYAP1R1 SEC24B ERBB3 CTSG BCL6 GRIK5 DCK FDX1 CYP2U1 FGFR2 GNA11 NCAPH ATF6 PIK3R1 GPD2 THPO CPB2 SLC2A1 GFPT2 MAPK14 UBE2T CAMK2A TP73 SDC4 SLC52A2 IZUMO3 MEFV ATP6V0A1 NRAS KERA CREB1 ISYNA1 FST PLK1 TGFBR2 CASP7 GRIA3 ADIPOR1 PRKCG RELA DEFA6 NEIL1 FASN CYP4A22 HDAC2 FGF3 LUM ADCY8 FURIN SCARB1 PRKCA NTRK1 SPHK2 ADM2 TBXAS1 SSC5D P4HA2 OSBPL6 HSPA9 ACSM5 AKT2 AVPR1B H1-3 RDH10 SMUG1 SLCO2B1 RRN3 PIK3CA CACNG4 MAMLD1 GMPR CFHR2 ARHGAP31 CYP1A1 SLC28A1 IRS1 TSPO PLA2G6 TUBB1 PDE1A PRDM1 KCNJ8 DUSP1 PPP2R5B PAK2 AP2A2 VRK2 RDH5 ACAN MDK CCL20 KCNE3 TNFRSF10A PLA2G4D ADI1 LIFR CREB3L1 ROCK1 FYN ARHGEF10L PPP2CA FGF8 CACNA2D2 BANF1 IAPP ABL1 RPS27A TNRC6B POLR2B RAPGEF4 ZP4 QPRT RAB27B PRKACA CYP2S1 KCNMB4 SRC FADD ITGA10 CYB5R1 PLD2 ORC1 HSD17B4 PPP2R5C STAT4 SPDL1 KCNQ1 CYP2C8 PRKAB2 POLR2E CSPG5 MCM6 FSHB APOB TST PTPN6 STARD3NL GDAP1 LCN15 KCNJ5 KCND2 GAB1 ITGB1 HS3ST2 B4GALT2 ST6GAL1 FOXO1 ETFBKMT WIPI1 COL1A1 VTA1 ST6GALNAC6 PGK1 APOE SAMHD1 RPIA PLXNA1 CYP26C1 MAPKAPK2 RNMT CLDN16 TAF11 PRKACB LTA4H NFKB1 ATP2B3 AKT1 BCL2L11 CHRND CCNK GGT1 CFP JAG2 MAPK9 PRKCZ PNPLA5 DHX36 BIRC3 WNT11 NBN KDM4A ERBB2 RORA POLA1 LY96 GYS2 AGO3 PPFIA2 EIF2AK2 IL32 DNMT3B KIF3A GRIK4 GPC3 ERLEC1 PGM3 TRIO GNB3 MAP1LC3B ENTPD4 MUC3A MCM4 CPE PSEN1 PFDN1 TRAPPC3 UROC1 CAMK2D LIPA JAK2 MCAT GCLM SCP2 BID VAMP3 NELL2 PTGS1 VAC14 UBC SH3GL2 CBL PARP1 GRAP2 SRGAP3 CYFIP2 PIK3CB HDAC7 IL18BP SUMO2 KDR ALDH7A1 MTTP SPRTN CACNA1S APP EPAS1 PICALM POLD1 CASP1 S100A7A TRPC6 TRPC7 PTGIS AP1B1 GPC1 ABHD10 TCIRG1 PIKFYVE TYW1 MASP1 FZD6 APAF1 PSME2 TECR CHRNB3 MAPK1 CP MCM2 COPS7A GPC4 CYP11B2 TJP2 EZH2 PFKP DEFB118 IFI16 NUP160 SLC30A8 IFNA21 POLA2 CD36 SGTA ITGAV FTSJ1 ANAPC15 MAP3K7 ATP1B3 HBEGF HSPA8 CD3D ARHGEF7 CARS1 CLDN18 CHPF FGF22 FAM114A2 SLC22A2 CD4 IFT88 GNG13 LIG4 NUP37 CYP27A1 KNG1 RGR PRKACG CENPT RIPK2 AADAT NFKBIB RRAGD CCNE1 CDK2 PTGR1 BAMBI GABRA4 HRAS RPS6KA5 EXOSC5 AVP ATIC TNFSF8 MAGT1 TUBB2A FOXP1 UBE2D1 MAVS TICAM1 UFD1 TGFB1 PAX5 AP1M1 RAB36 MARK3 UMPS PLA2G4A TFAP2E SLC25A12 DST HHIP BUD23 FGF10 CYSLTR2 ADORA1 FGFBP2 FAS CASR PPIP5K1 DDAH1 ACADM SKP1 CAMK4 ARHGAP44 TRAF1 NR1H2 OPRM1 RAP1A NFS1 SOAT1 SDCBP STAG1 SMYD2 PSMC4 COL11A1 CLU CCNB1 DNAJB6 GBE1 GCG PIGV RBFOX1 AP2B1 EED GSTO2 PPL KCTD6 IGF2 LIPE SREBF1 WAPL XIAP HMGCLL1 HMMR RRM2B TLL1 BPIFB2 RANBP10 YWHAE NGF POLR1H CYLD TNFSF10 XRN1 STAT1 CREBBP HSPA5 CTSD MAP1LC3A OGG1 SLC25A28 TUBA1B GUK1 LCP2 TXN GNS TXNRD1 PPCDC PGAP1 CDK6 MTRR TAF1B KAT2B MRPL43 SPCS2 BMPR1A CCT6A NCAPD2 TSTD1 CTSA JCHAIN CUBN ZDHHC2 FITM2 MSH4 STX1A CC2D2A BIRC2 DUSP3 CST3 BAX MRPL22 CSTF2 ITGAL CACNA2D3 AQP6 PLA2G2D FANCL CACNG3 EGF CKMT2 SLC1A6 IGF1 NDUFS1 RBBP8 KIFAP3 PLXNB1 CHMP4B SLC25A17 TNFRSF1B POLI STAT5B MAP2K1
Column: medi-104-e44002-s001.xlsx-Supplementary_table_6-Gene_6

Genes (1027): PIP4K2C PCCA BRF2 STX1A FZD4 RPS27A RAPGEF1 SLC24A2 SUV39H1 NSMAF IDH3G WASL PTGR2 MMP9 KDM2B ST6GALNAC4 MBD3 FRS2 DDC PHF20 F9 BDNF ACSL4 IRF7 PFKFB2 ACSM2B PTGDR ADRA2C ITK CLNS1A HTR6 NRG4 CYP2S1 LRFN1 LEF1 AP1B1 THSD7A RAB11A SLC35B3 AGPAT1 SLC27A2 MT1B PTPN11 PANX1 TMPO B4GALT4 MAPK3 C4A FSTL3 SUMO2 GRAP2 PNLIPRP2 MCCC2 SREBF1 EED MYL9 SHC1 EXOSC9 POLR2B RHO ANK1 FGFR2 GNAQ DCP1B EIF2AK2 PAFAH1B1 RAB10 NUDT4 MT1X SLC6A11 AKT2 SNW1 NELFCD SLC8A2 GNG11 EPHA6 PTCH1 CUL1 GP6 F2 UBB UBE2D1 PIK3CG ADAM17 ARHGEF1 IKBKG HERPUD1 CTNNA1 TNRC6A TRIP11 HSP90AA1 DNM2 ATP2C2 PSME1 JAK2 TSPOAP1 MTREX RELA ACTR8 ACTB UBE2W KIDINS220 MCM10 SMAD3 BANF1 CD59 CLTA DMC1 GLUL DDX17 PTEN PIK3CB H2AZ2 MLEC AFF4 LYVE1 EOMES CBS MTIF2 MYL2 FGF10 DEFA1 EGFR PGR SLC5A7 NEURL1 ORC3 DIMT1 APOBEC3B CD151 NCBP2 TUBA4A TUBA1B NRP1 GLI3 CSPG4 KIF26A TUT7 TFDP2 PRKCG GPX1 SEMA5A RAB3A SOS1 TSHB NUP50 MGST2 ONECUT3 MRE11 GSK3B SLC22A2 TLE4 COL9A2 TGFA IL37 GADD45A SOCS3 REST NDUFAF5 ACSM2A NCOR2 IL18 RPL18 SYNJ2 FZD5 PPP1R3C PERP ADCY2 ORC6 CREB3L3 SCTR SPCS2 MYH14 CCT4 IL2RG NLRC3 GPX2 CACNG5 NUP160 PRKAA2 CYLD TAF11 CSPG5 COL17A1 TRNT1 P2RX3 ACAN CCNK RHOC AGO1 CD86 IDUA DYNC1I2 ABCE1 GPC5 DAO POMC PIK3CA DECR1 CAMK2B HMOX1 PPFIA1 SELENOI CDH17 CYB5R2 APOA1 GRM4 DSG3 AKAP1 OCRL ITCH FGFR4 PIAS4 TCF7L1 MTMR4 FGF2 CACNG4 EPHX2 SLC26A9 B3GALT2 RPA1 FURIN RUNX3 AURKA FGF4 CYP24A1 POLB NUDT18 HLA-DRB3 OPN1MW ERO1B CASP1 ENTPD6 G6PC1 MDH1 CYGB HARS2 PUDP SAE1 CP GRB2 ZNF638 SFTPB NEIL3 P2RX5 FOXO1 QRFPR MCU RAP1B CEMIP KCNK13 POLD2 RPA2 TSC2 TARBP2 GNB3 CD44 PLIN2 IRS1 TAB3 CCT5 PSMC5 TGFBR1 GART NT5C ASL ST6GALNAC1 PANK1 FGF17 CYBRD1 PPP2R1B NOTCH2 OTUD5 CCNB1 ADCY9 G6PD APOB HMGCLL1 AMY1C RPS6KA3 ELOVL3 STAMBP CNTN2 FGF22 TNFAIP3 OFD1 PPIE CYP2B6 MYH9 ACOT8 CYP2C18 TDO2 MPC1 EXOSC7 SPTB CHMP3 FGF8 DNAJB6 CHRNG SERPINB6 RIGI PIGB SDC4 LEP APBB1IP VCL ACVR1B MBOAT7 BCKDK IFNA6 IFNAR1 RAB18 ITGA3 TP53BP1 CYP3A5 PDE6A COL19A1 CHST6 L3MBTL2 GNGT1 SOS2 MCM6 PLTP CYBA TRMT6 PPP2CA SUMO1 TP73 NCR2 ITPA MCOLN3 P2RY6 PTK2B LYN PIAS2 SOCS2 FOXA2 SRD5A3 RHOA SRGAP1 INPP4B P2RY12 SRC ACSL1 ITGA5 ENTPD2 ELOVL4 MTR ERBB4 PLCG1 AQP7 SEMA5B PTGS2 PSMA4 TIMM13 YWHAH LCK TNFSF4 MAX FGF23 LTA4H CALM1 PFKFB1 SDC1 PANK2 ADAM20 RPS2 DIS3 SNRPG P2RX7 BEST2 SLC6A7 ACE2 ASRGL1 ERBIN HIF3A PPP2R1A STAG3 RPL31 MGMT PLA2G12A NEIL2 POLA1 PSEN2 SLC35A1 TUBB4A RNF2 CAMK2G CNOT6 B4GALT6 VASP SLC25A5 ADCY8 NTF4 SIRT4 PHKB PPP2R5D ARRB1 ACO2 DGAT1 C1QBP MAPKAPK3 CASP3 CYB5A KCNE5 CATSPER1 NDUFB2 CCN2 EGF DLG1 CSNK2A2 PKP1 KCNIP4 TLR4 CYP4F2 APH1A ABCB7 SCFD1 ADK USP10 SKP1 SIRT3 LHB POLR1A IL6R FPR3 GAL KPNA2 CISH ACADS RFC1 MMP2 FGF6 RND1 DSCAM WWC1 NCSTN USE1 OMG PDPR CACNA1S GRB10 SEC61A1 SLCO1B3 NTF3 NLK SMAD2 CLASP2 GOSR2 PDE4A SLC25A1 RRAGB GSTO2 GYG2 NTN4 SMURF2 TRPM7 FADD SEL1L ERCC8 CDA CITED1 E2F5 FASLG ITGB3BP VCAN WNT2 C1GALT1C1 PDHX CDO1 RAB3IP LCT TF CSK NTRK1 VEGFD COL1A1 GSR EXOSC5 KCNJ2 DLG3 RIPK3 SLC30A1 SLC16A8 POLR2F B4GALT1 CYP27B1 HEBP1 NFASC TNFRSF10A GNG13 BMP1 AREG DUOX2 HLCS PIK3R5 STAM2 TNC PSME4 GATA4 NR1H3 TAB2 COQ7 GNB5 RIMS1 MUC7 SLC29A4 NAMPT ORC2 PSMB1 FGF5 ERBB2 POLR3GL LTBP4 SLC17A8 PARVB PRKAG3 CERS4 IL15RA NBN CPT2 ABCC3 LTBP1 RALGDS GGT1 AIP CCNT2 UGT3A1 CDC42 FPGS JAK3 MNAT1 TUBG2 TRMT61B MAP2K4 MAPK1 LHCGR HNF4A PPP3CB CA3 NSF POLR2C RIPK2 SAR1B H1-1 NGF GAS1 AP1S1 APOA4 ENPP1 ROBO2 MCM3 TNFRSF10B BTN2A2 ABCG5 EPHB6 CSNK2B GOT1 CDK1 LCN12 HGF KCND1 FFAR1 RPS5 NUP133 ANTXR2 USP2 CFC1 HSD3B1 GNB4 RPL26L1 H2BC11 NCKAP1 DEFB127 GPC1 CDK13 PTGIR FDXR MAN2A1 PPOX POLR3G ACACB NFATC2 STRA6 SARS2 CCNE1 NOP58 RNF31 POLR2E HBEGF PPM1F RFC2 MRM2 NR3C1 KCTD1 LPIN1 NDC1 ADRA1A CHIT1 SLC7A5 COL5A3 CTNNB1 ATP5PB ARSG STUB1 CD14 SLC22A1 PIGC ADH1A GNAI3 FEN1 NRAS CTSK RBL2 COL7A1 SLC6A3 AGO4 BCAN IL1RAP KCNQ2 CTSZ PPIA RAC1 CRMP1 MECP2 CCND1 PROC APOE APOA2 FGFR3 NIPAL2 DAPK3 KLC4 PLIN3 SH3GL3 TTL DUSP4 PRKCA SLC22A3 PYGB YAF2 MIB1 JAK1 SORBS1 TAF1C SCN1B CDH1 AXIN1 CHRNA6 LAMP2 MVK STAT3 PRKACA GALNS PSMC4 PARD6B CLTC SEPTIN4 PCBP4 FZR1 ATP5F1A IFI16 XRCC6 KCNK17 ABL1 ARSA AMDHD2 BRAF B4GALT7 PHF1 COL9A3 FYN FTCD SARM1 POLE TAF2 SCP2 RAD50 SLC12A6 EVC TARS1 RAPGEF4 PNPLA5 HSPB1 GBF1 RBL1 PPP2R5C FCER1G FGF9 AVP UIMC1 ENPP6 LOXL3 ABCG1 PPP2R5A SMC1A TGIF2 NCF4 EXOC2 WIPI1 LAMTOR3 PRKACG EIF2S1 TRAF6 DNMT3L NUDT1 UACA SEC24D TLR3 TSR3 C1QC PDS5A DLST GGT5 KCNH2 DPEP1 ATP1B4 EP300 ALG2 CDKN1B CACNA2D2 PARP9 CDC16 MGST1 RPE65 ADCY3 APOA5 ITGB1 MSH4 STAT5A RAMP2 PRKCB NCF1 WWTR1 NCAN EXT2 MBD4 TRPC3 CNGB1 CADM1 PPEF1 DEPDC1B SDK2 MKS1 ADCY7 KAT2A IL12RB1 SLC39A1 TBP UBC ARNT2 MFNG ATF2 NANS GALNT7 ATG12 S100B ACOX1 CDKN1A YY1 DCC TLR2 CPSF3 CCRL2 TBXAS1 RAD18 PPP5C SDCCAG8 AWAT1 CER1 CHRNA1 SLC5A9 CYP8B1 STAM GAS2 BTK PYCARD KERA SLC39A3 ITPK1 ING3 SLC9A9 RPA3 TBC1D10A ATP6V0E1 BAX CANX RETSAT GALNT3 RANBP9 NUP37 MBTPS2 CCL22 UBE2A CSNK2A1 RORA LRRC7 PEX3 CGA PLA2G4A FGF20 B4GALT2 PLCB2 PPP3CA GPAA1 C8A FBXW11 PSMD5 GRIN2D EPB41L2 SFTPA1 FGF1 SYN1 NCOA1 SYK HDAC6 CRP POLR2I APEX1 LCP2 ACBD5 GRIN2B MBL2 KRAS MEF2A UBE2N LAMB1 POLE2 HDAC1 UNC5B SLC30A3 TEK ACOX3 GLYCTK CNOT1 PRKG2 RNF40 RARB GRIK3 RUNX1 ZP2 CRK OIP5 TNRC6C KIF20A PAK3 EPM2A MAPK14 ATF4 ZBP1 OAS2 EIF3D AP2A1 DLL1 PLPPR1 VIM CHAC1 TRIM25 RAB27B RGS11 KCNJ16 XRCC4 CCNB2 PTS EXOSC8 HDAC4 CYP17A1 MYL6 NOS1 VAMP3 OPRM1 DOCK7 PDE1B CDC20 ROCK1 EIF4G3 SLCO1C1 PKM PPP2CB SLC7A9 E2F1 OR7A10 TGM1 SEH1L SMAD7 HLA-E PEBP1 IL23R GAPDHS TUBB2B PRKAB1 OTUB2 EEF2 PSEN1 CSF2RA AP1M1 NOTCH1 EPAS1 CASP8 YWHAZ NFYB PLA2G2D NCOA2 RRAS SLC4A10 RASGRP2 SRR CYP1A2 MMAB PAICS VAV1 ACOXL HRAS DEFB129 PTK6 PPP2R5B GP9 TICAM1 CACFD1 CDH3 CAMK2A INSR RPS6KA2 COQ3 NMT2 TEAD1 ADAMTS2 RAB7A RPS6KA1 GJA1 HBA1 LIG1 GNA14 CREBRF ARHGEF7 ITPR2 RAD51C MAP3K14 TNFSF13 NTRK3 NEDD4 RXFP3 F10 RAB36 CBFB ALDH1A2 POLD1 SLC27A5 MGAT2 PLD4 KIF2A ANAPC4 SYT2 GAB1 TPD52 LGI1 SUPT16H NR6A1 OS9 MGLL CD9 UBE3C PDK2 CNTN1 AP2B1 PPP1R13B HES1 CYCS APOBEC4 MMACHC MFN2 GNAS ADAMTS8 HEXB RHEB LIFR ERCC2 NPC2 NOD1 ACAA1 MET TBXA2R WNT9A ITPR3 SIRT1 CYP2C19 UTS2 TBL1X BDH1 SNRPD3 KIF3C LIMK1 AP2S1 COASY POLD3 GGA2 JOSD2 SQSTM1 ST6GALNAC2 AKT1 KCNMA1 CBX3 CNTFR MKNK1 NFKBIB XYLT1 AP1G1 CYP11A1 BIRC2 CHAT PLA2G4F TP53 COL11A1 CD3G SLC4A8 CTSA ALB AKT3 TRAPPC3 MOV10L1 GPI NPR2 NDE1 ITGAL PNPLA6 TLE2 CUL3
Column: medi-104-e44002-s001.xlsx-Supplementary_table_6-Gene_7

Genes (1016): MAU2 WAS PDPK1 POMGNT1 PIK3CB SRRT MAIP1 CAMK2A CHST14 ADD1 CLASP1 TUSC3 DOCK1 MAP2K6 ITPR3 ELOVL3 PREX2 PACS1 CRAT PCNA SAR1B EGF SLCO1A2 MLH1 RUNX3 ACHE CREB1 VPS37A JAK1 LIMK1 DLD CSNK1E EIF2B5 ENTPD7 COL16A1 TRAF2 CS CDH7 NOSIP CDKN1A VCP ORC4 PTPRF CENPQ UBE2D1 SENP2 HLA-G SLC25A6 SMC1A EEF2K SMARCB1 DYNLL1 S100A8 MAP2K7 SDC3 CHSY1 COPZ2 RUNX2 RAP1B MNAT1 LOXL1 SFRP2 DIABLO PDGFRB MAT2B RPS6KB2 EPB41L2 MYD88 MTREX ADAT1 TRIM24 TUBB2A STX1A GBF1 RALA DNM1 PLPP1 FGF4 YES1 SLIT1 LAMB1 RBBP8 ACOT4 G6PC3 FCER2 UGGT1 TRAF3 SLC25A18 MCHR1 SUMF1 CYP3A43 NSF CCR5 HSCB TBXAS1 SLCO1B3 CD79A POLR2C TCP1 C8G LPIN2 STAG3 SLC7A6 SRC NAPA EXOSC9 GNGT1 LIPG PRKRA APH1A IL32 ACACA MRM3 KCNJ6 FLNC F2 HMOX2 PRKCQ SLC22A15 FDFT1 SYMPK MAGED1 ATP5F1D CERK SV2A SNAP25 PIGS GNPAT GLI2 PRKCD CARNS1 POT1 MT1E AKR1D1 SLC12A3 ADIPOQ SLC22A1 RALB EXOC1 PIK3CA TOP2A RAD51 DSG1 STAG1 DCLRE1B CDC16 UCK1 TFAP2A NUP133 NRG1 CRKL BTK PPM1A ST8SIA2 DPM2 TTF1 FCN3 SCT APBA1 E2F8 IL13 B3GAT1 AKR1C2 IL6ST INO80D LSM6 UBE2D3 COG4 NEK2 KDM4C SLC26A11 PIK3R2 H2AZ2 ARAP1 SERPINC1 ELMO2 ADAM30 GSS PHKB ADRB3 TP53 B4GALT6 CASR SERPINE1 USP2 ZIC3 GRIP2 FBXW11 ATF4 SLC2A11 PSEN2 ST3GAL4 HDAC7 NCF4 CCND3 NUP37 CCNT2 NCOA1 COL4A2 HSPG2 RRH RPS27A SIN3A USP9X PPP3CB A2M CDC25C PLCG1 TOMM40 RELA DLL1 FGFR3 IKBKB CRB3 IRS2 CUL3 ARHGEF10L PPP2R1B TNRC6B CCAR1 EED COL5A3 GUCA1A GNB5 POLA1 CKB GRIK2 CTNNB1 CCNA2 GGA1 CGA LPL BDH1 POLD3 KIF4A PIK3R1 GRAP2 MMP9 POLR2F BRCA1 POLR3H PTGIS SOS1 NFKB2 SHC1 KCNJ2 GAS6 COL9A2 PIK3C3 CHRNB2 ROR2 FGF10 STUB1 FOXO1 GNB1 CYP2E1 IL21R SRF LTC4S ATM MOV10 SEH1L MAP2K2 ACAD10 APBB1IP YWHAQ HAS1 SLC38A5 ICAM1 KRT31 SMC2 CACNG4 ACTN2 HDAC10 GNAT1 FLT4 FGF2 KHSRP MT1F ULK1 HSP90AA1 ITPKA FGFR2 APOA4 LIG1 CYP4F2 P2RY14 GRB2 GNB3 CALM1 MYL9 PSME4 CLTCL1 PAK3 CYP4F12 PTPN12 CD4 PSMC5 NHLRC1 ST6GAL1 ITGA6 NBN UBB VAMP3 PPARD COL4A4 PSMC4 DPPA4 TCF3 TNRC6C MUCL1 CD3D SEC22C RPS20 RHPN1 IFNA5 MCM8 CDK11A AP2S1 GH2 GAB1 SLC23A1 TGFB1 SPTBN1 BTG1 VTN BCL9 IL22 ENO1 ATP6V1H QRFP ART1 APIP CCR2 FGF20 BDH2 NMRK1 CCNE1 RCOR1 HSPA8 KCNK1 CDC45 SEC11A UBE2D2 SLC6A6 AKT2 RHOA LFNG MAP2K1 MEF2C SERINC2 SMARCE1 GCHFR PIAS2 ABCG8 ACMSD RIPK1 LMNA PTGER3 GP5 PF4V1 RAB1A NDE1 PLXNA3 TPST2 XYLT2 ATG12 FGF22 BMF PTGES2 OGG1 INSL3 PDE12 PPP2R5D ATP5MC3 GSK3B APOC3 PPP2R5C ARID4A CCT6B CHMP3 TUBA4A PIAS4 TLN1 DCK POLDIP3 ADAMTS6 GNAS WNT3 RAB11A FIG4 NFKB1 GABRR2 SUMO3 SEC61B PRKCZ ERBB2 HDAC4 POLE2 SFTPA1 BRAF EREG NLRP4 TRMT10C ZAP70 PPIA APOA2 CD247 CYP39A1 THSD1 DPH1 CTSS VDR PI4K2B ATP5F1E APOBEC3C SLC1A5 TK2 CACNA1F CD14 RGS9 TRPC5 YEATS4 NDUFC1 IFNA8 RAF1 ITGA2B ACADVL TUBB1 EXOC2 ANOS1 HIPK2 TPR PRKAR2A MAPKAP1 PRKAR1A NNMT STAT1 NT5C2 KLK3 ORC1 KCNQ1 TFDP2 LIF UIMC1 DNASE2 CHRNB3 DLG4 CSK PLBD1 GNG13 RIOK2 EXOSC5 MAP2K4 YME1L1 NOD1 ELOA AQP1 AGXT2 DNPH1 ADCY1 FTL NOP14 DHH TNFRSF17 RIPK3 CC2D2A SEMA3A HDAC1 AURKA KIF9 BTC AQP3 WEE1 ARSB ADCY4 HSPA5 USP7 AHCYL2 ALKBH2 MAVS B4GALNT2 NDST1 MUTYH NPPC FMO1 ITPR2 COQ2 AHRR PLA2G5 XRCC1 NLRC4 GPC1 POLR3G SLC35C1 PARVA RPS5 EGFR OCRL PLA2G4E PRKCI ATP2B3 AP1M2 PSEN1 HLA-DRB1 ITGA2 LAMA3 RPS6KA2 LSM11 PTGS2 PPP1R13B SERPINB13 PDE5A TAS2R3 GNG11 DDX41 PLXNA1 NOS3 TLR3 TRIO ALOX5AP EPN1 PSENEN COL17A1 FGF6 POLR2E C1R NEUROG3 PPP2R5B STAT3 CALB1 RFC5 MBD3 POLRMT MCM10 CTNND1 SPTLC2 BRAP S1PR1 RAD51AP1 MYL12B E2F1 CPSF3 RPA2 DLG1 RARS1 KCNMB3 MAML1 IRAK1 SH2B1 TAF7L GSTT2 ADAM23 ETNK1 WASL CCT8 PTCH1 CPSF1 GGT1 ADAM2 IBSP RFC1 FAS SMAD4 PUS7 CHRM3 USP28 BCAT2 TEAD4 P2RY1 GIPR AGO1 CSNK2A2 USP8 FYN SLC16A2 SPDL1 PPFIA1 ACSBG1 MYBL2 ALDH3B1 GSTO1 UBE2R2 PLEKHA5 OFD1 GOT1 ABCD1 NUAK1 BNIP3L FXN CAPZB CGN DTX4 FBXW4 PPP2CB ESCO1 FUT3 SUMO1 CHPF2 PAK6 SLC41A1 MOGS ATP2B1 IFNG AMY1A TXN GALNS LMAN1 SQSTM1 PLEKHG2 PYCR2 YWHAB NRG4 DERL2 PHF19 MRE11 POLR1F ASS1 HNF1B POLR3F PTGER1 ELOVL2 CAMK2B MTAP GRIN2D ENSA AXIN2 OGN TNNC1 GUCY2F P2RX7 DNM2 SUPT16H MCUB APAF1 B4GALT4 ST8SIA5 RAB4B POMC EXOC8 MUC7 PARP2 EPO MOGAT2 CLEC2D NODAL TPTE2 CNOT6L PPCS SPRY2 DNMT1 RASA1 KCNK9 PRKAG1 PLCB1 HGSNAT PSMA4 EP300 CACNA1I SLC8A1 PON1 ADH7 DKK4 SUN2 RAC1 NKX2-2 HSD17B1 MMACHC LAMP2 ADCYAP1R1 HSD3B2 COLEC10 MED17 PAK1 CD44 HSD17B12 RBFOX2 CTLA4 SLC6A13 PRKACA POLR2B SEC61A1 SDC4 PRKCSH CATSPER4 WARS2 RNF31 OR7C2 LYZ PANK4 DBP FGF7 SLC44A1 PLEC CDKN1B NPFFR2 ORC5 TGFB2 SEMA4D TFRC TLE4 CASP8 GMPS WNK1 RCN1 AAAS POLR3GL AGT PTGER4 APOC1 CHIA MAPK8 ING2 RDH5 CDK2 EIF4G1 TKT DPYSL3 CYP4F11 BRIP1 NT5E FGF1 SERPINE2 RBBP7 INPP4B SNAPC2 TNRC6A HSD17B4 MRPS35 ITPR1 VRK3 SLC29A1 DIS3 NDUFB7 ERCC8 NOX1 GNB4 ACOX2 NRAS STAR APOD CGAS RPS6KA5 CPT1A VEGFB PSME1 CYBB ACACB CYP2F1 VLDLR BIRC2 ST6GALNAC2 HMGCS1 RBP4 CCL23 PDE11A DIO3 MRPL28 ALG1 APOBEC3B TREH TNFSF10 SMAD2 MAPK14 SRGAP2 GDI2 KIF2A EXOSC2 H2BC11 PSMD5 ROBO1 CLEC4E IFNGR2 PRELP ANAPC15 CREBBP MAPKAPK3 PARP16 AK1 FGF9 PLCB4 FSCN1 TRPC7 TNFSF18 NCSTN RDH11 HBEGF RPA1 DNAJA1 FGFR1 ITGBL1 PPP5C PPP2R1A TUBA3D MAPK1 HSP90B1 CAMKMT SLC12A2 HDAC6 AP2B1 AP4E1 GNRH1 SQOR ALAD ECHS1 COL1A1 PARG PDE6B SMARCD3 BTD ARAF TIMP1 DLL4 TP53BP2 GML CA4 BAX AKAP5 MAPKAPK2 PPP2R5A RAMP1 MSH3 POLK PSMD8 RRP8 UBC MAPK9 MMUT ATP6V1D CREB3L3 FOS SNRPD3 SFTPA2 PALB2 HCK EIF3J DEFB1 KAT2B MYH14 IL12RB1 KIF1B STAT5A TUBA1B SH3GL1 GNAO1 CBLIF BCL2L1 SIRT4 WWC1 CBL AVP IRF3 ACTB KIF5A MTMR2 PSMB1 SLC22A4 CACNA1G UNC5A LCK NUP160 IP6K1 AMOTL2 TTR MGAT4A NCAPH2 IL2RG AREG PRKCH UBE2N CAMK4 PALS1 BGN PHKG2 GFPT1 TNFRSF1A MYL6 CUL1 TRPC4AP SPCS3 LRRC7 RAB7A PRMT1 TSHB ALB CYP2C19 GAPDHS FZD8 KIT FRS2 GGT7 HS3ST3B1 PRKCA FGF8 STAM MAPDA DAB2 TTLL5 DEFA3 TLE3 CYFIP2 FGF23 UGT2B4 PEX12 PRKAG3 POLR2I FCN1 HSPB1 P4HA2 ALDH7A1 UBE2K VPS4B DNAJC5 MAPK3 NR1H4 CACNB2 STAB2 BTN1A1 HRAS REEP1 CPSF6 CCNB1 HSP90AB1 ABCC2 PRIM1 POLR2J STK11 CASP3 PLD6 GOT2 KCNE1 MTHFD2 MYH9 MUC4 IDH3B MASP1 RABGGTA HTR4 SYN1 NGF CD163 RPA3 SREBF1 H1-4 PLA2G4A DSCAML1 ATP2B2 BCL6 GSTP1 PRKAA2 CCDC88C MPDU1 LSR TAF11 CDX2 PLCB3 NUP50 FOXO3 GIT1 CLSPN ATP6V1A RGS17 CYP3A4 CDKN2A TUBA3E AKT3 DLGAP4 CLTA ALAS1 PPP2CA MRM1 SOD3 GRIA2 EPHA6 RSPO3 GLYATL3 AP2A2 IDUA NOTUM TNFRSF10D TAB2 CASP6 CAV1 PTPN6 ARRB2 RAB21 NDC1 GNA13 SPARC ESR1 S100A12 RFC2 GNAL KCNA7 DNAJC24 TAB1 PRKAG2 PPAT DCSTAMP DGKD VWF ERCC2 CHST10 GTF2H1 PCBD1 PRLH PLCB2 SLC39A1 GNAQ SLC9A8 ALDH1L1 PCSK6 PDK3 H2BC1 TRPC1 SLC39A4
Column: medi-104-e44002-s001.xlsx-Supplementary_table_6-Gene_8

Genes (976): CYLD NANS EFNA2 TUBB4A PAX4 ALB CIAO1 FASLG MCM8 SDC2 HAO1 PARP1 CDK1 POLI NR1H4 CENPM TERF2 HIPK1 SNAP25 PDCD1 SLC30A5 HMGCR PIK3CA PLCB2 NCKAP1 FMOD AP1S2 PATL1 SLC22A5 GTF3C2 STS CHMP2A POMC MYL12A GNB3 MTMR9 ST3GAL2 DPYS SLC35D2 FBXW7 NIPBL KHSRP SLC35B4 CLSPN IL18BP CCT3 ARAF DOCK1 AHCY RELA ENPP2 GYS1 FGF5 AGO1 CD36 LDLR PIK3CB PANX1 GP1BA ATP5F1D PTGIS NUP50 DDAH1 EREG SOS2 CASP9 MED1 NMRAL1 SLIT2 STAT4 SPAM1 MUC13 RFC2 B4GALT2 CTSC AQP2 GRAP2 EP300 MRPS24 PMM2 POLR2K MAP3K8 KIF5B APOL1 COL9A3 ADRA2B AGXT2 PSMC4 CLCN6 PSEN1 GABRG2 SP100 RASGRF1 AHCYL1 EPB41L1 TRMT11 PROS1 ABCA7 MUCL1 ERCC2 IL2 KDM3A KCNN2 RBBP4 SLC9A7 ZFP36 TFAP2A AIMP2 SLBP SETD1A BAK1 RAC1 SLC41A2 PRKACB NUP37 FGFR1 TFB1M KIF16B FGF18 OSBPL10 VPS28 CALM1 LPAR3 PTEN ACY3 GNB5 TUBA4A FGF4 SUOX PDIA5 ATP2B4 RHOBTB2 CNDP2 RGS9 C1GALT1 TRIM56 ST8SIA6 EXOC8 PLA2G2D FDFT1 IL6ST LMNA IRS2 MYH14 CREBBP DLG3 IMPA1 RBL2 GC SNU13 LCK ATP6V1D CDC16 VAV3 OGDH EPS15 PPP2R1A STAMBPL1 SLC6A13 CDK2 CSF2RB GINS2 POLD1 PHF20 PIK3R2 COL4A4 EFNB3 FADS2 EPB41L3 POLR3F FZR1 SNRNP40 HRAS RAB10 HDAC10 CGA CDKN1B TAX1BP3 PLXNA2 ETNK2 CLTC SOD2 ITIH4 POLR2B ADAMTS7 TDP1 PLXNA1 PRKAR2B KCNK13 PDHA1 YWHAG NTN4 AMPD3 CACNG7 COASY CROT EGF AMY2B ATP6V0A4 RAPGEF3 HTR1E CYP2J2 ATIC ZDHHC21 DNM2 PRKACA GPR119 COL9A1 ADCY8 CHDH STAT1 ATP6V1B1 ANO2 FIG4 AP2A1 FKBP1A STAT3 MPO GJA1 TPR AP4E1 CACNG2 RGCC ADM PIAS2 SEC61A2 PRKAG1 INO80B FOXO3 MAPK14 PSMC6 AGL PTK2 CDC20 FGFR3 OTOF DLST FBXW11 GRB2 KCNMB1 MSH6 CNOT3 DIO2 PTPN6 RBL1 MTMR1 NFKB2 NDUFAF5 ADAMTS2 DUSP9 APOE LAMA1 CYP27A1 SULT4A1 TSG101 RUNX3 TRMT10C PDGFB IRAK1 DCC GNAO1 POLR2C DCUN1D1 VWF RNF185 HNRNPC RB1CC1 TRPC7 ACAA1 IRF7 DLL4 CASP7 POLQ SETD6 JAK2 CAD PIAS3 DARS2 HBEGF CCNB2 CHRNA5 LY96 RPS27A CBLIF CDCA5 PLXNC1 PTGIR CBFB ELN GATA4 CYP26A1 DAND5 KCNH2 SLC11A1 PTBP1 TNRC6A NUDT15 PCSK2 ADCY5 SYMPK TBK1 SPTB CLPS HDAC3 PRKAG3 FURIN DYNLL1 FDXR NCAPD2 PGM2 FN1 TSC2 ROBO2 SLC4A2 UBE2D3 ADCY2 XIAP GPD2 ARHGEF1 ADCYAP1R1 KCNJ15 RDH16 TSN SUMO3 FRS3 PTGES GRIA4 TRAF6 AP1S1 DGAT1 DGKG MAPK8 EPN1 ABCC1 PSMC5 CCNC EGFR MAPK11 POLD2 SLC22A11 DSEL SPCS3 HBB MBTPS1 FGF23 CYP21A2 GNB4 POLN NRG1 NBN MEF2C BIRC5 KYAT1 GNAI2 SERINC4 OXER1 JUN SLC16A8 PIAS1 CDC42 PTGER3 NDE1 NUDT11 RBP2 F13B RBBP7 MAPK1 ARF3 AURKA UBTF PUS1 KIFAP3 TFDP2 SH3GL3 SMUG1 MLH1 HRH4 PSME2 TP53I3 TTF1 GRIA2 CSF2RA EXOC1 AKT1 MTAP NTRK1 NCK1 RIPK2 MUC20 TGFBR1 RAB11FIP2 MT1H KAT2B ADORA2B TYK2 H3-3B ADAM21 MAP2K4 BABAM1 CYP7A1 SDCCAG8 OSGEP CXCR4 CUBN P2RX4 OPN1MW RANBP9 RELB ATP2A2 FLNA MMAA MTTP PIK3C3 HMGA1 PCYT1B KMT2A NEURL1 NTF4 DDX1 PFDN5 ACAN CLTB PLCB3 CCNK RBX1 ARHGEF6 MCM5 POLR2I CDC6 ITPR3 ARHGDIA ALG8 ATP6AP1 FLOT2 RAP1A PPP3R1 AQP8 DDIT3 VRK2 CYP2W1 SLC46A1 CNIH1 KRAS SMAD5 CRKL AKT3 PLA2G4B CDC45 WNT8B WAC DNMT3A STX1B DPEP3 ACSM4 STOML2 OPRK1 PDS5A HBA2 SNAI2 MCM2 TBL1X IRAK2 NRAS EZR MMP15 ADRB1 UBB PPARD AFG3L2 NOP58 NCBP2 PLA2G12A STXBP1 HPRT1 PSMB1 VRK3 DFFB ARF1 TUBB2B YWHAB SLC32A1 PPP1R13B OFD1 MAPK3 TNNT2 DNM1L IGFBP3 SLC2A8 KLB CREB3L2 THOC5 ADARB1 RRAGB MOCOS RASA1 CCNT2 TNFSF11 PTGDR2 CCNB1 KLF4 SV2B SAA1 ISCA2 SEH1L PSME4 TDG KCNMB2 DOK1 DROSHA MEF2A ERBB4 ERF RPA1 ABL1 ST6GAL1 GEMIN5 IFIH1 HAAO SOS1 NDUFB7 MMP2 IDH1 SMO RUNX1 TAF11 NDUFS8 CAMK2A AKR1C2 CYP24A1 CAPNS1 PPP2R5B GPC4 DUSP4 SHC1 CENPA ENO3 GLUD1 FOXO4 EIF3I ITGA8 MLYCD SOX2 LAMTOR2 WNT3A SERPINB8 ARHGEF10L NPHS2 PPFIA4 SCN2A MCCC1 KCNMB4 RAB11A SDHA EDEM1 UBC GJA9 PAFAH1B1 IL4R UBE2I ACTB ADORA2A ERCC1 SHC3 CASP8 MAP4K4 LAMA3 DCTN6 COL1A1 PPP2R5D RLN1 TCN1 MT1X SLC6A12 PLD2 LRRFIP1 ACSL3 SLC7A5 MCM10 GABBR2 NLRP1 HIBADH PHYKPL AMACR MYL12B BTK TBP CHRNA6 CCND2 NUP188 CACNA1S CAMKK2 UNG ARAP2 BLVRA ANGPTL8 XRCC6 PIKFYVE RDH12 HNF1A TLR1 EXOSC3 SNAP91 FTL C1QC POLR1F FUT8 SLC24A1 IDH3G ADCY3 C5 PATJ PCNA DARS1 CTSG NFKB1 NCAN RHO ADH1B TUBA3D ABCA12 OPN3 GUSB UBE2D1 GNG13 HYAL1 MKNK1 SLC6A11 FARP2 LRTOMT FGF10 CSPG5 TGFB1 ERBB2 UGT1A6 INHBE CD59 ANTXR1 PLIN3 THSD7A NUP160 ARSL HSP90AB1 TICAM2 PSIP1 FGF22 TRAF2 SCARB1 SMAD7 YWHAZ RASAL2 SLC10A2 PRKACG PVR MRPS33 KIF14 SLC24A3 MTMR3 PTPN18 ERCC8 RBPJ KRT5 RAB4A RRAGD BCL2 TCF7L2 TRIM25 EIF3E GNGT1 WNT11 SLC1A1 ADAM17 CCNG1 KIF2A PLA2R1 CHD4 CA7 ATP11A TP53 BMP7 FCN2 ADAP1 LMF1 PIGM AP2M1 PTPN11 FADD EXOC2 POLR2E CYP46A1 CCT7 RPS6KA6 RAP1GAP2 GNA14 FOXH1 CLDN18 CASP3 LAMTOR3 MGLL MTRR CLASP1 PHC2 UBE2D2 CDC14A DRC4 MTA3 B4GALT4 SH3GL2 NOD1 DNA2 KPNA2 TRPA1 RIC1 PIK3R1 ITGA6 NCOA1 MAT1A PIK3CG TGFA FUT3 FGFBP3 ACTL6B SNAP23 DEFB118 RNASE1 SLC6A15 KCNK3 GLI3 BBC3 FGF6 PRKCA ERLEC1 DNAJB6 MID1IP1 DUT TOPORS PPP2CB TLR3 P4HB MYDGF PPP2R5C CPSF6 DLGAP4 RPL18 PLCB1 PPP2CA HIF3A VIPR2 ANAPC5 SLC22A1 NAMPT FCGR2B THRAP3 RASGRF2 SMARCA4 ENPEP ARSB VAPA PSME1 ABCD3 ITGA2B HSP90AA1 SEC13 AXIN1 GRIA3 FSTL3 RPS20 IFT74 VCL FKBP6 UBA52 STAT5B DYNC1I2 APOC2 HLA-DQA1 MOB1A XDH GALNT18 LIMK1 GOLGA5 LCAT NOTCH2 RPA3 BST1 ANAPC4 NEDD4L SKIL EPGN SIRPB1 WNT5B PSMD5 ITCH NRG2 JADE1 ALOX5AP SRC IMPDH2 AAAS DEFA1B JAK3 MUSK BCAN EDEM3 TRAF3 ACOT13 TICAM1 ANAPC11 TK1 TACR2 TNFRSF9 ITK COL1A2 VCAN HSD3B1 GPHA2 PXDN HADHB HAGH COL19A1 HEXB FYN EXOSC2 PRKAR1A BDH2 DEFB4A SLC9A6 ALAS2 SFTPD FBXO5 FGFR1OP2 CNTFR AP2S1 MAPK10 CUL1 ARHGEF11 HSD3B7 JAK1 HDAC1 LEMD2 COL23A1 SMC1A TAS2R4 INPP4A FUCA1 DLG4 POLE2 RBBP8 PSMD8 RAD50 SMARCD3 SLC25A10 MRS2 ACD F10 SLC39A2 DSP USO1 BRF2 GGT5 STAT6 IFNA16 CYP4F8 H2BC5 PEBP1 TAB2 PTPRO CHIT1 MAP2K7 CLEC4D PKMYT1 POLR2F CNOT1 DERA HGF TFDP1 KCTD15 SLC29A2 MGST2 LIN7A ELOVL4 B4GALT1 B3GAT2 AKT2 CD79B HES1 FGF8 GADL1 SPDL1 METTL21A SH2B2 PIK3R3 MARK3 GJA8 TBC1D25 GATM ST3GAL4 ITGA1 DMAC2L TTLL2 ATP5PF FRS2 COL5A3 EED NOTCH1 CYP4F22 SLC26A6 PIK3CD DHRS9 CYP2A13 RPLP0 ZNF263 APH1A NAPA PLCG1 RDH10 WDR33 GBA2 TOMM22 CYP4F12 RB1 GPC3 CSH1 PITPNA SOCS2 SOX6 NECTIN1 TP53BP1 RAD51C CRK SLC27A6 HLA-F RSPO2 GABRA3 CCNA1 XPO1 MTHFD2L REC8 PRMT5 GNA13 ECI2 KCNA1 RNF14 NTN1 H2BC1 TRIO GTF2H3 GAS6 NAPRT UBE2S GPX1 CCND1 TNRC6C ARNT TSPAN14 PIAS4 FGF9 MAP1LC3B CASP1 SNW1 USP13 RIPK1 GRIK1 MYL9 KCNU1 PIP4K2B TNFRSF18 PC FGF1 PABPC1 P2RY2 PLEKHG2 RNF125 DHX9 AFF4 SQSTM1 CYP4A11 PSMA4
Column: medi-104-e44002-s001.xlsx-Supplementary_table_6-Gene_9

Paper: PMC12384828 (part 3 of 21)
